Paper: PMC11630793
Gene lists read by software from the paper's tables and supplementary files (Rummagene). Names were converted to human gene symbols, whatever the organism studied; row order is not kept.

Column: oyae218.nxml-Table_2-Gene
Genes (14): BCOR BRAF CDKN2A CDKN2B EGFR KMT2D MED12 NF1 NRAS PIK3CA PTEN RB1 SETD2 TP53
